Paper: PMC3400636
Gene lists read by software from the paper's tables and supplementary files (Rummagene). Names were converted to human gene symbols, whatever the organism studied; row order is not kept.

Column: pone.0041374.s025.docx-0-Motif
Caption: ubiquitous CTCF-binding sites and within cell type-specific CTCF-binding sites across the 38 cell types (**Table S7**)  Over-represented motifs within ubiquitous and cell type-specific CTCF-binding sites across 38 cell types. (DOCX)  Click here for additional data file
Genes (20): C12orf57, POLR3H, C3, C2, SUPT20H, POLR3F, NUCLEOLIN, CD82, MIEN1, TBL1XR1, C6, C9, C4A, POLR3G, C5, C7, CKLF, POLR3E, PLAC8, BBS9
